Paper: PMC9676266
Gene lists read by software from the paper's tables and supplementary files (Rummagene). Names were converted to human gene symbols, whatever the organism studied; row order is not kept.

Column: fphar-13-990760.nxml--Gene_abbreviation
Caption: 8 (CASP8) (Figure 2C). The details of the top 10 targets are presented in **Table 1**  The top 10 targets of tripterine in the treatment of CTD-ILDSTAT3TNFRELAAkt1MAPK1JUNTP53MAPK3NF-κB1CASP8
Genes (8): CASP8, JUN, MAPK1, MAPK3, RELA, STAT3, TNF, TP53
